Source: Rummagene, which extracts columns of genes from supplementary tables. Genes are given as human symbols even where the study used another organism, and not in the table's order.

Genes (30): GAPDH, PPFIBP2, TYMS, SLC29A1, DCTD, SLC29A2, RRM1, ABCB1, ABCC1, SLC28A2, RRM2B, SLC28A1, GPNMB, CDA, NT5C1A, CNTN1, RETREG1, RRM2, HSD17B2, ABCG2, GDF15, VTCN1, DHRS9, SLC28A3, NT5C2, NT5C, DCK, NT5C3A, SLAMF7, CMPK1
Column: thnov16p8968s2.xlsx-Table_S3-Unnamed_1

Paper: PMC13549373
